Gene lists read by software from the paper's tables and supplementary files (Rummagene). Names were converted to human gene symbols, whatever the organism studied; row order is not kept.

Genes (7): BDNF, NGFR, NGF, NTF3, NTF4, RET, GDNF
Column: dmy047.nxml--Ligands_Receptors
Caption: ovarian follicles into the preantral stage (primordial, primary and secondary) and antral stage (Table **II**)  Localization of neurotrophins/GDNF and receptors in the human ovaryNGFBDNFNT-3NT-4TrkATrkBTrkCp75NTRGDNFGFRα1RET

Paper: PMC6390169
